Paper: PMC12150574 (part 3 of 3)
Source: Rummagene, which extracts columns of genes from supplementary tables. Genes are given as human symbols even where the study used another organism, and not in the table's order.

Column: 12711_2025_975_MOESM23_ESM.xlsx-Sheet1-Unnamed_2
Genes (175): NXPE2, NUDCD3, FBXO33, ZNRF4, ATP10A, VPS13B, CPE, JAG1, LEO1, SLC28A2, OSBPL1A, FBN1, CDH7, ALDH1A2, WDR72, SLC23A2, CCDC68, CEP152, NEDD4, TNFSF4, ZNF521, C2CD4B, CHIC2, TLN2, POLE2, MRPS6, PROB1, KALRN, RUNX1, TMEM132C, CCPG1, GABRA2, SDHAF3, FASLG, STK3, KIT, RUNDC3B, ADTRP, TPM1, FOXL1, RASGRP1, MPPED2, SLC5A3, MAGI2, KLHL20, UBE3A, PAPPA2, LCLAT1, TLE6, TMX1, MAP9, AQP9, SERPINB10, THSD4, TCF4, TMEM230, PTPRS, MZB1, POP1, TCF12, RAB27B, DCC, ARHGAP11A, PROKR2, RNF19A, WDR7, NPC1L1, TRIM29, KDR, LNX1, ROPN1, DEPDC1, BCL2, LCORL, DMXL2, OTX2, CGNL1, LRFN5, MDGA2, FOXQ1, SNX31, ABCB1, TNFSF18, CTSO, HTR3B, PIGBOS1, AGBL4, GLDN, VPS13C, TMEM132B, SPATA24, TENM3, MEIS2, MYO5A, MND1, PBX3, COP1, PIGB, GRHL2, GRIK4, SETD4, TAF4B, MATR3, RORA, TMEM260, DBF4, DRD2, PENK, ANKRD46, FRMD6, SS18, RABGAP1L, SHC4, CHRNA7, BTBD3, SLC25A40, CACNA2D3, SPTLC3, MYZAP, YWHAZ, SEMA6D, NCAPG, TXNL1, TNR, LIPC, BTG4, DOK5, TMCO5A, HRH4, DNAJC24, GABRG1, CDH19, DNAAF4, GNG2, EN1, MAP1LC3B, GRM3, NECTIN1, CAMK2B, ZNF706, NRG2, SLC1A6, EXOC2, TRIM58, APH1B, GJD2, TP63, SQOR, XKR4, BPNT2, BNIP2, NID2, IGFBP3, ZNF554, SLC23A1, TLL1, WLS, ZCCHC14, HIVEP1, GALK2, UNC13C, PDGFC, PRTG, RPS29, ZCCHC2, ZNF609, GABRB1, ATP8B4, COL23A1, LRRC7, MPND, TAC1, PDGFRA, MBD2, ZNF333

Column: 12711_2025_975_MOESM29_ESM.xlsx-Sheet1-Unnamed_2
Genes (844): CLDN20, GFAP, PLP1, SLC27A6, NDP, MED23, RINL, MAMLD1, STMN4, PHYHIPL, PRRG1, BST2, ADCY8, MOXD1, BIN2, CEL, COL10A1, ZNF804B, RGS11, EPB41L2, PAPLN, FNDC10, STAC, CASQ1, GIMAP4, ESYT3, MSANTD1, TRIL, EDNRB, PEA15, EGLN3, SALL3, SPATA31D1, NXPH2, PABPN1L, VAX1, UMODL1, TNFSF9, CCDC177, SPAG17, CHDH, CNP, MICALL1, MORN5, ADAMTS20, DNM1, LTC4S, SEMA3D, TESK2, PTGDR2, SLC4A4, AVP, SLC7A3, DHCR24, ALB, IL31RA, BTK, PHACTR3, STRN, SLC16A4, GPRC5B, NTRK2, P3H2, NRXN3, SOX6, ARSB, EBF4, SCN2B, PTPN5, EHBP1L1, BEGAIN, FGF16, KCNJ4, TNFRSF21, TMC7, GAD2, DCLK1, DBI, PLXNC1, IL34, PITX3, RNF182, SELENOM, ACHE, STAG3, SV2B, KCNA6, ARHGAP23, FSCN1, DES, S100A1, ADAM28, CLDN5, PAQR6, C1QL3, ARRB1, CSMD3, APOA1, SH3GL3, SLC16A9, RIBC2, GPR37L1, TMEM278, PRRX1, HIP1, DIPK1C, ASAH2, SOX9, COL4A1, KCNA3, SLITRK4, SLC35F1, DLG2, ABCA6, SLC16A14, ANO4, GLYATL2, SYNPR, RIPOR3, TMEM117, NPHS1, GRIN2B, CATSPER4, QRFP, BRINP3, ANXA13, POU3F1, CHST7, FIBCD1, PADI2, BCAS1, SMPDL3A, S100A4, MTURN, UBASH3B, TSKU, OAZ3, COL9A1, MARCKSL1, ATP6V1G2, CAPNS2, ATP2C2, TRPC5, PKP4, SPATA18, TAC3, CCL8, AGPAT2, FABP3, CD38, SH3RF2, GDF1, AK7, HSPA2, ZDHHC9, CYTH4, MAP6D1, SQLE, SLITRK3, PIK3R5, TFR2, DNAH8, ESPNL, TMEFF1, RET, CLVS2, DNM3, PKNOX1, KLHDC7B, IQCH, ERBB3, BLK, FUT9, NKX6-1, CRH, NDNF, FBXL8, MATN3, LRRTM3, TAFA4, PDLIM3, MAP3K19, CDH23, LGALS9, TRPM8, PTPRZ1, LRRC71, LPXN, SDS, APOD, TNFRSF11B, NRIP2, GAL3ST1, PRKCQ, SIGLEC14, CHRM1, RNF13, OPALIN, NGFR, PDE3B, GATM, CRACDL, MT1A, MGAT4D, PLCL1, TNFSF15, SYNGR3, WIF1, GPR37, SPRN, SMOX, SDR9C7, PDGFC, KLHL4, CEND1, SLC44A5, MYOZ1, FRMPD3, SSTR1, SLC39A4, DRC5, EFCC1, VENTX, SELPLG, GJC2, SLCO1A2, GDPD2, IRAG1, BCAR3, GRIN2A, KIF21B, ZDHHC22, PNMA6F, WNT8B, PRR18, GAS7, THY1, GAB1, TEX26, NR2E1, C1QTNF4, DRD2, CTNNA3, GPR17, HENMT1, PREX2, SLC1A3, TXK, EVA1C, FOXN2, WNT7B, CD84, RHBDL2, NAPB, CACNA1I, RYR3, DERL3, BHLHA15, GABRB2, FGF11, MANSC4, RSAD2, ZNF425, F5, PPP1R14A, LUZP2, RGS5, PPL, PMP2, KRT222, NCAM2, PIK3CG, TP53I13, ANKRD63, SLA, CTHRC1, TMEM52, SCN4A, RBM44, HEPACAM, FREM3, KCNQ5, RASL10A, P2RY12, VSNL1, NDRG1, KCNA2, NRXN2, DRC11, AK4, GPM6A, HPCAL4, HSD11B2, NRG3, PTH2R, ABHD15, ELFN2, GPSM2, FAM131B, CACNG4, EDIL3, SLC6A1, RASGRF1, ZIC3, ADA, FJX1, P2RX7, PRIMA1, TMEM255A, CNDP1, SHISAL2B, HS6ST2, OPCML, GAST, CLIC4, WNT2, TMEM132B, NHERF4, CALCR, TBC1D12, MYO16, OCA2, TMEM45A, DCDC2, CCR1, CREB3L1, KCNIP1, S100A8, IL31, CMYA5, SLC2A1, PLA2R1, SEMA3C, RHOU, NPTX1, TRPC4, SLC26A7, VSIR, SLC1A6, CFAP161, BAIAP2L1, HPDL, GAD1, NETO1, DMP1, ANLN, ANKRD65, SGK1, PMAIP1, GDPD1, TRIM36, RBP4, PNMT, PAIP2B, IPCEF1, SQOR, ASPA, ASIC2, CAMK4, CACNG2, GFRA3, ELFN1, THRSP, RBP7, BMPR1B, IGFBP3, EEIG2, ARHGEF10L, HHEX, PARVG, SLC7A2, BMP7, ST8SIA5, SMIM17, MMP17, CACNA1G, GPM6B, FAM178B, PNCK, RBFOX1, LGI3, SECISBP2L, KLHL13, CSF1R, ONECUT2, CYP51A1, PPP1R17, HVCN1, ADD2, NPAS3, TXLNB, IL33, DNAJC22, SYT1, HK2, LARP6, RAB11FIP4, LRRC55, UROC1, RAPGEF5, CTSL, UGT8, CIB4, PNOC, IRX6, LRP4, KCNS1, MYRF, LCT, C7, FOXJ1, RNF141, PTPRD, STARD9, SYCP3, HJURP, IL1RAPL1, GNG8, SEMA3E, SLC39A12, ZNF385D, TDRD1, PLEKHG3, GABBR2, KLRG1, LRMDA, CHL1, MLC1, PLXNB3, SHROOM4, DAW1, PLCB2, MUSK, CADM4, LIM2, S1PR5, GLI1, PDIA2, GABRA1, RBBP8NL, OLFML1, TTLL7, COL1A1, SBSPON, CORO2B, SC5D, ABCC8, GRIN2D, SLC4A10, LRRC8B, DLL1, ACBD7, PRMT8, STUM, EPHB1, SLC6A7, SPIC, RNF152, KCNJ9, FA2H, RTKN, DHX58, PHGDH, RGS10, PRPH, EFR3B, MRO, UNC13C, TUBB2B, PLEK, GPD1, KCNG2, LINGO1, CFAP92, FGD2, TRAK2, SLC1A2, ALDOC, GLUL, TAGAP, PIP4K2A, SLC6A20, ARHGAP15, FABP7, MAP4K4, KIF1C, KCNK10, SHANK1, USP54, MYO7A, LRRTM2, DSCAML1, SLC38A3, CX3CR1, GDNF, MBP, ATP13A4, VAV1, SOX10, TMSB15B, SMOC1, CISH, SIGLEC15, PYGM, RRBP1, TMEFF2, TTYH1, NPC1, QKI, KIF12, VWA1, RPP25, KIF1B, NRN1L, SLC13A2, DOCK4, PM20D1, FNDC1, GRIA4, HMGCS1, TAL1, LPCAT2, MMP9, SNX22, MSC, MAP4K5, DRAXIN, CCL19, DOCK5, GAP43, DDX60, TP53INP2, CSPG5, EPOR, SIRPB2, APOE, ALOX5, SAMD4A, CREB5, CAMK2A, B3GNT7, TGFBI, IGSF5, ADAM11, ISLR2, CFL2, HMGCR, SLC4A1, SLC18A1, THEM5, SLC18A2, KCNE4, RARRES1, LGI2, RAB7B, HYAL3, SOX21, LY75, GJA1, TAFA1, MYO3A, SLC12A1, PCDH9, SHISA6, PSD2, NCKAP5, KCNC1, MSRA, OTC, TMEM247, ELAVL3, SYNC, PCDH15, LCN9, COL2A1, NCKAP1L, GALNT6, RGS14, LAPTM5, DPYSL2, SYNDIG1L, LPAR2, PTAFR, CYTL1, CERS1, FBLN1, COMP, FGF1, JAM3, FXYD7, DPYSL5, ROBO3, SLC13A3, PPP1R16B, ACAT2, SLC52A3, IMPDH1, SIRT2, SLC44A1, B4GALNT2, KCNJ10, LDB3, BICDL2, P2RY13, SCD, LGI4, ERMN, ARL11, FLVCR2, FZD10, CABP7, SNCG, PAQR8, AIF1L, GNGT1, WIPF1, ST14, RIN1, IGSF11, OSBPL1A, CAV1, CLDN11, KCNK13, GLUD1, RASGRP2, KCNQ4, PTN, HCK, SLC1A1, CIMAP1B, ARHGAP20, ZC3H12D, SDCBP2, KCNK4, PADI1, PTGDR, GPR162, GABRA4, PGF, PEDS1, LRRN4, CP, SYT11, CLCN2, TUBB4A, GIMAP6, DBNDD2, IFRD2, ADCYAP1R1, DAAM2, NR2F1, ADAP1, PRAG1, ABHD12, STAC2, AFF2, SYNJ2, MSMO1, TMEM196, PIK3C2B, PAQR5, PLPPR1, CIDEA, LONRF3, IRF7, AQP1, ARHGAP25, MEDAG, FAM107B, PDGFRA, NRN1, KIRREL3, ELAVL2, KIF5A, GNB4, RASGEF1C, FGFR3, EMILIN2, SLC2A8, APLN, LDLR, AQP4, EFS, CHN2, B3GAT1, SCD5, DMRTB1, SYNM, ADORA3, C5AR1, RASGRP3, KIAA1210, SCN1A, SLC12A2, TMOD2, SLAIN1, HOMER3, APBB1IP, FEZ1, MID1IP1, HBQ1, SYT6, CHRM5, NTM, VCAM1, HHIP, ASPHD1, SLC24A3, PLPPR5, ITGB2, COL4A2, CASP1, GASK1B, RAP2A, PHYHIP, MOB3B, GLRA2, LPAR1, GPR21, MOBP, OMG, SLCO2B1, CA5B, SYNPO2L, ST8SIA1, RDH5, FBLN7, GABRG3, MOG, GALNT5, IQCK, GPR34, CBLN4, HAVCR1, CD53, MFSD2A, CALB2, ELOVL2, WFIKKN1, HNF1B, ALOX5AP, MRAS, HS6ST3, ANKRD31, LEF1, ZFP57, ACSBG1, PLEKHB1, DACT3, ATP1A2, SHISA9, JCAD, RASAL3, PDE1C, FHL5, RGS8, CSMD1, GRIA2, CHODL, EVI2A, TTYH2, ACOT12, ATP10A, TREM2, RAB33A, BCAN, ZIC1, GRM3, TMEM47, TMEM232, SLC6A3, CD19, ADGRG6, LEFTY2, ZIC2, THSD7A, PAPPA2, STMN2, OBSCN, GABRA2, EDAR, ADORA1, TMPRSS3, CLDND2, QPRT, RFLNB, RAMP3, ELOVL7, DISC1, EPHA1, BMP8A, HECW1, FGF13, GRIA1, AP1S2, AGT, COL25A1, SOX11, CA8, ADAMTS4, PTPRT, FMNL2, RASSF2, IAPP, GPR75, EFHD1, SELL, TAF7L, LRRC4B, EPHA5, NLRP3, TRO, PPFIA4, TMEM63A, PLLP, FLT3, DLK1, ARMC3, GRIN3A, CDH20, RCAN2, NRK, TSPAN8, SAMSN1, TLR7, VCAN, F2, ZEB2, GNRH1, EFHB, SMIM5, MKRN3, SLC19A3, ARAP2, TMEM144, TRABD2B, RFTN2, ATP8A1, CD79A, ELOVL5, MMP13, GRIA3, CPXM2, AMER2
